Paper: PMC11831193 (part 2 of 3)
Gene lists read by software from the paper's tables and supplementary files (Rummagene). Names were converted to human gene symbols, whatever the organism studied; row order is not kept.

Column: pnas.2415308122.sd01.xlsx-T3_Lower_in_siKLF5_2045_genes-EnsemblID
Genes (1870): A2ML1, AAMP, ABCA12, ABCA7, ABCC2, ABCC5, ABCG1, ABHD15, ABHD17C, ABI1, ABLIM1, ABRAXAS2, ABTB1, ACAA1, ACACA, ACAT2, ACBD4, ACER2, ACOT11, ACP3, ACSBG1, ACSL3, ACTN4, ACTR5, ADAMTS7, ADAMTSL4, ADAP1, ADCK2, ADCK5, ADGRF1, ADGRF4, ADI1, ADIPOR1, ADM5, ADRB2, ADSS1, ADTRP, AEBP2, AFTPH, AGR2, AHCYL2, AHDC1, AHNAK, AHNAK2, AJUBA, AK2, AKR1A1, AKR1B10, AKR1C1, AKR1C2, AKR1C3, AKTIP, ALDH1A3, ALDH3A1, ALDH3A2, ALDH3B1, ALDH3B2, ALDH7A1, ALDOA, ALOX15B, ALOX5, ALPG, ALPK3, ALPP, ALS2CL, AMH, AMMECR1, AMOTL1, AMOTL2, ANAPC16, ANKRD10, ANKRD13D, ANKRD22, ANKRD33B, ANKRD35, ANKS6, ANLN, ANO1, ANO8, ANP32A, ANXA1, ANXA11, ANXA2, ANXA3, ANXA4, ANXA8, ANXA8L1, ANXA9, AOC2, AP1G2, AP1M2, AP1S1, AP1S3, APEX2, API5, APOC3, APPL2, AQP3, ARAP2, ARF6, ARFGEF1, ARHGAP23, ARHGAP27, ARHGAP29, ARHGAP30, ARHGAP32, ARHGAP8, ARHGEF1, ARHGEF10L, ARHGEF16, ARHGEF18, ARHGEF2, ARHGEF3, ARHGEF37, ARHGEF4, ARHGEF5, ARL14, ARL4A, ARL4D, ARL8A, ARLN, ARPC5, ARRDC1, ARRDC4, ARTN, ASPG, ASS1, ATAD3C, ATF1, ATF7, ATG2A, ATG4D, ATG9B, ATL3, ATOSA, ATOSB, ATP10A, ATP10B, ATP1B3, ATP5F1B, ATP5F1C, ATP5IF1, ATP5MC3, ATP5ME, ATP5MF, ATP5MG, ATP5MJ, ATP5MK, ATP5PB, ATP6V1C2, ATXN7L3, AUNIP, AURKB, AVPI1, AXIN1, AXL, B3GNT8, B4GALNT3, B4GALT4, BAG1, BAG3, BAIAP2, BAIAP3, BARX2, BBLN, BCAS1, BCCIP, BCL10, BCL11B, BCL2L1, BCL2L12, BCL3, BCO2, BHLHE41, BICD2, BICDL1, BICDL2, BICRAL, BIK, BIRC3, BIRC5, BKGD, BLACAT1, BLCAP, BLNK, BLOC1S1, BLTP2, BMAL2, BMP1, BNC1, BNIP5, BNIPL, BOLA2B, BRD3, BRD8, BRI3, BRK1, BRWD3, BSG, BSPRY, BTG1, BTG2, BUB1B, C11orf68, C12orf75, C1orf116, C1orf21, C1orf226, C1orf35, C5AR1, C6orf132, C9orf152, CA14, CA7, CAB39, CALB1, CALCOCO1, CALM2, CALML5, CAMK1G, CAMK2G, CAMK2N1, CAMSAP3, CAPG, CAPN1, CAPN14, CAPN15, CAPN8, CAPRIN2, CARD10, CARMIL1, CARS2, CASP10, CASZ1, CATSPERB, CAV1, CAV2, CAVIN1, CAVIN2, CBLC, CCDC24, CCDC51, CCDC69, CCDC85B, CCDC85C, CCDC88B, CCDC9B, CCHCR1, CCNA1, CCNB1, CCNB2, CCND1, CCNDBP1, CCNT2, CD109, CD164, CD164L2, CD24, CD46, CD55, CD9, CDA, CDC123, CDC20, CDC25B, CDC42, CDC42BPB, CDC42BPG, CDC42EP4, CDC42SE1, CDC7, CDCA8, CDH1, CDH16, CDH23, CDK1, CDK2AP1, CDK2AP2, CDK7, CDKN2B, CDR2L, CDS1, CDV3, CEACAM1, CEACAM5, CEACAM6, CEACAM7, CEBPG, CEL, CELSR2, CENATAC, CENPA, CEP170B, CEP20, CEP55, CEP85, CERCAM, CES2, CFAP126, CFAP298, CFB, CFDP1, CGN, CHCHD7, CHD2, CHMP3, CHMP5, CHP1, CHTF18, CIAO2B, CIAPIN1, CIART, CILK1, CILP, CISD3, CIT, CKAP2L, CKB, CKMT1A, CKS1B, CKS2, CLASRP, CLCA2, CLCA4, CLDN3, CLDN4, CLDN7, CLDN8, CLDN9, CLIC3, CLIP4, CLMB, CLOCK, CLTB, CMIP, CNFN, CNKSR1, CNKSR3, CNOT12, COA3, COA4, COA5, COBL, COBLL1, COL17A1, COL7A1, COPS5, COQ3, COQ5, COQ6, COQ7, CORO1A, CORO2A, CORO6, COX14, COX17, COX5A, COX5B, COX6A1, COX6B1, COX6B2, COX6C, COX7A2, COX7B, COX7C, COX8A, COXFA4, CPNE3, CPPED1, CPT1B, CRABP2, CRACR2B, CRB3, CRCT1, CREG2, CRIP2, CROCC, CRYBG2, CS, CSAD, CSKMT, CSNK1G1, CSPG4, CST3, CSTA, CSTB, CTBP2, CTDSPL, CTNNBIP1, CTNND1, CTSD, CTSH, CTSS, CTSV, CTTN, CUL5, CUL9, CXXC5, CYB5R1, CYB5R4, CYCS, CYP26B1, CYP2J2, CYP2S1, CYP3A5, CYP4B1, CYP4F11, CYP4F12, CYP4F22, CYP4F3, CYP4F8, CYRIB, CYSRT1, CYSTM1, CYTH1, CYTH2, DAAM1, DAG1, DAPK1, DAPK2, DAPP1, DBF4B, DBNL, DCAF11, DCPH1, DCPS, DCXR, DDA1, DDI2, DDIT4, DDR1, DDX11, DDX21, DDX3Y, DDX46, DEF6, DEFB1, DEGS2, DENND1C, DENND2C, DENND2D, DEPDC1, DESI2, DGKA, DGKH, DHDH, DHRS1, DHRS2, DHRS9, DLG1, DLG3, DLK2, DLX3, DLX5, DMAC1, DMKN, DNAJB1, DNAJC15, DNMT3B, DOCK5, DOCK8, DOK3, DOK7, DPM3, DPP4, DRAP1, DSC2, DSC3, DSG3, DSP, DST, DTX2, DTX4, DTYMK, DUOX1, DUOX2, DUOXA1, DUOXA2, DUSP11, DUSP14, DUSP4, DUSP6, DUSP7, DUSP9, DVL1, DYNLL1, DYNLRB1, E2F2, E2F4, EAF1, EBP, ECHDC2, ECM1, ECT2, EDN2, EEIG1, EFNB1, EFR3B, EGFL6, EHBP1L1, EHD4, EHF, EIF1, EIF6, ELF3, ELF4, ELMOD2, ELOVL1, ELOVL4, ELP1, EML2, EMP1, ENSA, EPB41L1, EPB41L3, EPB41L4A, EPB41L4B, EPB41L5, EPG5, EPHA1, EPHA2, EPHB3, EPN3, EPPK1, EPS8L1, EPS8L2, EPS8L3, ERBB2, ERBB3, ERCC6, ERP27, ESPL1, ESPN, ESR1, ESRP1, ESRP2, ESRRA, ETV3, EVPL, EXOC6B, EXOSC3, EXOSC6, EYA3, EZR, F3, FA2H, FAAH, FABP4, FAHD1, FAHD2A, FAM110C, FAM162A, FANCD2, FANCI, FARP2, FAT2, FBL, FBLIM1, FBLN2, FBP1, FBRS, FBXO3, FBXW10B, FCF1, FCHO2, FDFT1, FDPS, FDX1, FDXR, FER, FER1L6, FERMT1, FGD4, FGD6, FGFBP1, FIGNL1, FKBP4, FLG, FLII, FLNB, FLNC, FOS, FOSL1, FOXD2, FOXN1, FOXQ1, FRK, FRMD4B, FRMD8, FRMPD1, FSIP2, FST, FSTL3, FUT3, FXYD3, FYB1, FZD10, G6PD, GAB1, GAB2, GABBR1, GABRP, GADD45A, GALE, GALNT12, GALNT3, GALNT5, GAS2L2, GAST, GATA2, GATAD2B, GATD3, GBA2, GBP3, GCNT3, GDPD3, GEN1, GFOD1, GGT6, GID8, GINS1, GIPC1, GIT1, GJB3, GJB4, GJB5, GLB1L2, GLCCI1, GLDC, GLE1, GLIS2, GLRX3, GLTP, GLUL, GM2A, GMPR2, GNA15, GNE, GNRH1, GOLGA7B, GOLGA8A, GOT1, GPD1L, GPD2, GPR153, GPR37L1, GPR39, GPR78, GPRC5A, GPS2, GPSM2, GPX1, GPX2, GRB7, GREB1L, GREP1, GRHL1, GRHL2, GRHL3, GRIPAP1, GRK2, GRN, GRPEL1, GRPEL2, GSDMC, GSDME, GSN, GSR, GSTA4, GSTK1, GSTP1, GTF2A2, GTF3C2, GTPBP10, H1-0, H1-2, H2AC11, H2AC13, H2AC25, H2AC6, H2AJ, H2AZ1, H2AZ2, H2BC11, H2BC12, H2BC18, H2BC21, H2BC4, H2BC5, H2BC7, H3-3B, H3C10, H3C6, H4C8, H4C9, HACD2, HAP1, HAUS6, HAX1, HCCS, HCFC1R1, HDAC11, HDAC6, HDAC7, HDGF, HDHD3, HEATR6, HES1, HEXIM1, HIBCH, HID1, HIGD1A, HIGD2A, HINT3, HIP1R, HIVEP2, HK2, HKDC1, HMCN2, HMGCR, HMGN2, HNRNPA0, HNRNPA2B1, HNRNPA3, HNRNPH3, HNRNPR, HNRNPUL2, HOMER3, HOOK1, HOOK2, HOPX, HOXA1, HPSE, HR, HRAS, HRK, HS3ST1, HS3ST6, HSD11B2, HSPA1A, HSPA1B, HSPA2, HSPA4L, HSPB1, HSPB8, HSPE1, HTR1D, ID1, ID2, IDH1, IDH3A, IER5, IFT25, IGFBP6, IGFL1, IGHMBP2, IGSF8, IGSF9, IGSF9B, IKBKB, IKZF2, IL18, IL1RN, IL20RB, IL36RN, ILRUN, IMPA2, IMPDH1, INA, INAFM2, INAVA, INHBB, INKA1, INO80C, INPP1, IPPK, IQANK1, IQGAP3, IRF2BPL, IRF3, IRF4, IRF6, IRF7, IRX3, IRX5, ISCU, ITFG2, ITGA3, ITGA6, ITGA7, ITGB2, ITGB3BP, ITGB4, ITGB7, ITPK1, ITPKC, ITPRID2, IVL, IWS1, JAG2, JAK3, JMJD7-PLA2G4B, JPT1, JUNB, JUND, JUP, KAZN, KBTBD8, KCMF1, KCNC4, KCNJ14, KCNK1, KCNK5, KCNN4, KCP, KCTD1, KCTD11, KCTD13, KCTD9, KDF1, KDM1B, KDM2A, KDM5C, KDM7A, KGD4, KIAA0040, KIAA1191, KIAA1671, KIF11, KIF13A, KIF13B, KIF14, KIF16B, KIF18B, KIF20B, KIF22, KIFC1, KIFC2, KITLG, KIZ, KLC1, KLC2, KLC3, KLF13, KLF3, KLF5, KLHDC10, KLHDC4, KLHL29, KLK10, KLK5, KLK6, KLK7, KLK8, KMT2D, KNL1, KNSTRN, KPNA6, KRT1, KRT10, KRT13, KRT14, KRT15, KRT16, KRT17, KRT18, KRT19, KRT4, KRT5, KRT6A, KRT6B, KRT6C, KRT78, KRT80, KRT9, KRTCAP2, KRTCAP3, L2HGDH, LAD1, LAMA3, LAMA5, LAMB3, LAMC2, LAPTM4A, LARP4B, LCAT, LCN12, LCN2, LDHB, LDLR, LDLRAP1, LGALS3, LGALSL, LGR6, LHFPL2, LIMA1, LIMK2, LIPH, LLGL2, LMNA, LMO7, LMTK1, LOC102724159, LOC102724594, LOXL1, LPAR5, LPAR6, LPCAT4, LRATD1, LRATD2, LRP1, LRRC1, LRRC38, LRRC4, LRRC58, LRRFIP1, LSM5, LSM6, LTA4H, LTB4R, LTB4R2, LY6D, LY6G6C, LYPD3, LYRM7, MAB21L4, MACC1, MAD2L1, MAFB, MAGOH, MAL, MAL2, MAMDC4, MAP2K1, MAP3K5, MAP3K6, MAPK10, MAPK14, MAPK15, MAPK3, MAPK6, MAPKAPK3, MAPKBP1, MARCHF5, MARCO, MARK2, MARVELD3, MAT2A, MATN3, MAVS, MB, MBD1, MBOAT2, MBP, MCU, MDFI, MDFIC, MDM4, MEAK7, MED18, MED20, MEGF6, MERTK, METRNL, METTL4, METTL5, MFAP5, MFN2, MFNG, MFSD6, MGLL, MICAL3, MICALL1, MICOS10, MIEF2, MINDY1, MINDY2, MINK1, MISP, MITF, MKNK1, MKNK2, MKRN1, MLLT6, MMP28, MMRN2, MN1, MNT, MOB3C, MON1A, MORC3, MPIG6B, MPP7, MPRIP, MPZL2, MROH6, MRPL13, MRPL18, MRPL19, MRPL35, MRPL37, MRPL51, MRPL52, MRPS18C, MRPS5, MSLN, MST1R, MT1X, MTAP, MTHFD2, MTIF2, MTMR9, MTURN, MTX1, MTX2, MTX3, MUC1, MUC13, MUC16, MUC20, MUC21, MUC4, MUC5B, MVK, MVP, MXD1, MXRA8, MYBL1, MYCL, MYD88, MYEOV, MYH14, MYH3, MYL12B, MYLIP, MYO18A, MYO19, MYO1D, MYO1E, MYO5B, MYO5C, MYO6, MYO7A, MYO7B, MYOF, MYORG, NAA10, NAA50, NAA80, NAB1, NACA, NACC1, NADSYN1, NALF2, NAPG, NAPRT, NAT10, NBEAL2, NCAPG2, NCF2, NCK1, NCKAP1, NCOA7, NDE1, NDFIP2, NDRG1, NDUFA12, NDUFAB1, NDUFB2, NDUFB4, NDUFB8, NDUFS6, NDUFV1, NECTIN1, NECTIN4, NEDD8, NEK2, NEK7, NELFCD, NET1, NEURL1, NFATC2IP, NFATC3, NFIA, NFRKB, NGF, NHERF1, NHERF2, NHSL3, NIBAN2, NIF3L1, NIP7, NIPAL1, NKD2, NLK, NMNAT3, NMU, NOL11, NOL9, NOP10, NOP16, NOP9, NOS1AP, NOTCH3, NPAS2, NPEPPS, NPL, NPNT, NR1D1, NR2C2AP, NRARP, NRBP1, NRDE2, NREP, NRP2, NSA2, NSUN2, NT5DC1, NT5DC4, NTF4, NUDCD2, NUDT15, NUDT5, NUDT8, NUF2, NUP50, NXF3, NXN, NYAP1, OAS1, OAS3, OASL, OFD1, OGDH, OLR1, ONECUT3, ORC2, OSBPL10, OSBPL2, OSBPL3, OSBPL7, OSR2, OSTF1, OTOP2, OTOP3, OVOL1, OVOL2, OXSR1, P2RY1, P2RY2, P3H2, PABIR2, PABPC1L, PABPN1, PACSIN3, PADI1, PADI2, PADI3, PAFAH1B2, PAM16, PAN2, PAQR5, PAQR6, PARM1, PATJ, PBK, PCDH1, PCGF1, PCSK9, PDCD2, PDCD6IP, PDCL3, PDE9A, PDGFA, PDHA1, PDK2, PDLIM1, PDLIM2, PDXK, PDZK1, PDZK1IP1, PELI1, PERP, PEX10, PFDN6, PFKFB2, PGAP2, PGBDF, PGCKA1, PGK1, PGLYRP3, PGLYRP4, PHACTR2, PHF19, PHLDA3, PHLDB2, PHLDB3, PI3, PIF1, PIK3AP1, PIK3C2B, PILRB, PIM1, PIM3, PINK1, PITPNC1, PITPNM3, PITX1, PKMYT1, PKP1, PKP2, PKP3, PLA2G12A, PLA2G2F, PLA2G4E, PLA2G4F, PLBD1, PLCB3, PLCD1, PLCD3, PLCE1, PLCH2, PLCXD2, PLD2, PLEC, PLEKHA1, PLEKHA2, PLEKHA6, PLEKHA7, PLEKHB2, PLEKHG1, PLEKHG3, PLEKHG4, PLEKHG5, PLEKHG6, PLEKHH3, PLEKHM1, PLIN3, PLK2, PLS1, PLXNA2, PLXNB1, PLXNB2, PMEL, PMF1, PNISR, PNLIPRP3, PNPLA2, PNPO, POF1B, POLB, POLG2, POLR2A, POLR2F, POLR2J2, POLR3E, PORCN, POU2F3, PPARGC1B, PPBP, PPL, PPP1R14C, PPP1R16B, PPP1R3G, PPP2R2C, PPP2R3A, PPP2R5A, PQBP1, PRAC1, PRAG1, PRC1, PRDX5, PRELID3B, PRG4, PRICKLE1, PRKAG2, PRKCI, PROM2, PROSER2, PRPF18, PRR15, PRR15L, PRR5, PRRG4, PRRT4, PRSS22, PRSS3, PRSS36, PRXL2A, PSAP, PSAPL1, PSCA, PSMA6, PSORS1C1, PSTPIP1, PTAFR, PTGES, PTGES3, PTGS1, PTHLH, PTK2B, PTK6, PTMS, PTPN13, PTPRE, PTPRH, PTTG1, PXN, PYCR2, PYGO2, PYM1, PYROXD2, PYURF, RAB11FIP1, RAB11FIP4, RAB25, RAB27B, RAB2A, RAB3D, RAB3IP, RAB4A, RAB5B, RABGAP1L, RABGGTA, RABGGTB, RACGAP1, RAD23A, RAET1E, RAET1G, RAET1L, RALBP1, RALGPS1, RALGPS2, RAP2B, RAPGEF2, RAPGEF3, RAPGEFL1, RAPH1, RARG, RASEF, RASSF10, RASSF5, RASSF6, RASSF7, RBBP8NL, RBL2, RBM41, RBM6, RBM8A, RBMS2, RBMX2, RBP1, RBP4, RBSN, RCAN3, RCOR1, RCSD1, RDH13, RECQL5, REEP1, REEP3, REEP4, RETSAT, RFC5, RFFL, RGMA, RGS3, RHBDF1, RHBDL2, RHOD, RHOF, RHOV, RHPN2, RIMKLB, RIN2, RIOK3, RIPK4, RMND5A, RMND5B, RNASEL, RNF11, RNF144B, RNF167, RNF19B, RNF220, RNF223, RNF225, RNF39, RNF6, RNPEP, ROGDI, RPL22, RPL23A, RPL26, RPL27A, RPL30, RPL31, RPL34, RPL35A, RPL39, RPL7, RPLP1, RPRD1A, RPS12, RPS13, RPS15A, RPS20, RPS23, RPS25, RPS27A, RPS29, RPS4Y1, RPS6KA1, RPS6KA4, RPS6KL1, RPSA, RPTN, RRAD, RRAS2, RREB1, RRM2B, RRP1B, RSAD2, RTN4IP1, RTN4RL1, RUBCN, RUVBL1, RXFP1, RXRA, S100A10, S100A11, S100A13, S100A14, S100A16, S100A2, S100A4, S100A6, S100A7, S100P, SAC3D1, SACK1A, SACK1B, SACK1D, SACK1H, SAMD14, SAMD9, SAMD9L, SAPCD2, SASH1, SAV1, SBNO1, SBSN, SCAI, SCEL, SCIN, SCNN1A, SCNN1B, SCNN1G, SDC1, SDC4, SDCBP2, SDR16C5, SEC14L2, SEH1L, SEM1, SEMA3B, SEMA3F, SEMA4D, SEMA5A, SEPTIN9, SERINC5, SERPINB13, SERPINB2, SERPINB3, SERPINB4, SERPINB5, SERPINB6, SERPINB7, SERPINB8, SERTAD1, SERTAD2, SET, SF3B5, SFN, SGK1, SGMS2, SGPP2, SH2D1B, SH2D3A, SH2D4A, SH2D5, SH3BGRL2, SH3BGRL3, SH3BP1, SH3BP2, SH3D19, SH3GL2, SH3GLB2, SH3PXD2A, SH3RF2, SH3TC1, SH3TC2, SHCBP1, SHROOM3, SIK1, SIRPB2, SIRT5, SIRT7, SKA1, SKA2, SKP1, SLAMF9, SLC10A6, SLC12A4, SLC12A6, SLC13A4, SLC16A5, SLC22A14, SLC22A15, SLC22A5, SLC25A30, SLC25A4, SLC25A44, SLC25A45, SLC25A5, SLC26A9, SLC29A3, SLC2A1, SLC2A5, SLC30A1, SLC35A3, SLC35A4, SLC36A1, SLC37A2, SLC37A4, SLC39A4, SLC39A8, SLC3A2, SLC44A3, SLC44A4, SLC45A4, SLC48A1, SLC4A11, SLC52A3, SLC6A11, SLC6A14, SLC6A20, SLC6A9, SLC7A5, SLC7A7, SLC8B1, SLCO1B3, SLCO4A1, SLIRP, SLK, SLPI, SMAD3, SMARCD2, SMG1, SMG9, SMIM26, SMOC2, SMPD3, SNAPIN, SNCG, SNORC, SNRPA1, SNRPB, SNRPD3, SNRPE, SNRPF, SNTB2, SNX18, SNX33, SORBS1, SORL1, SOWAHB, SOX13, SOX15, SP6, SPA17, SPAG5, SPAG7, SPC24, SPDEF, SPG7, SPINK1, SPINK5, SPINK6, SPINK7, SPINT2, SPMIP1, SPNS2, SPOCK2, SPRR1B, SPRR2A, SPRR2D, SPRR3, SPRYD3, SPRYD4, SPTAN1, SPTBN1, SPTBN2, SPTBN5, SPTSSB, SREBF1, SRGAP3, SRI, SRSF5, SS18, SSH3, ST3GAL4, STARD10, STEAP4, STIL, STING1, STK24, STK3, STK35, STK38, STK4, STON2, STRIP2, STS, STX4, STX6, SUCLA2, SULT1A1, SULT2B1, SUMO2, SUSD2, SUSD4, SVIP, SYBU, SYK, SYNE1, SYNE2, SYNE4, SYNJ2, SYT12, SYT7, SYT8, SYTL1, SYTL2, SYTL4, SZRD1, SZT2, TACC2, TAF15, TAF1D, TAGLN, TAGLN2, TANC1, TAOK3, TARS3, TBC1D10A, TBC1D14, TBC1D2, TBC1D8, TBPL1, TC2N, TCHH, TCHP, TCIRG1, TCN1, TCOF1, TEDC1, TENT5B, TEP1, TEX2, TFAP2A, TFAP2C, TFCP2L1, TFF1, TGFA, TGM1, TGM5, THAP12, THOC6, THOP1, THUMPD1, TIMM23, TIMP1, TIMP3, TINAGL1, TINCR, TINF2, TIPRL, TJP3, TKFC, TLE5, TLN2, TMBIM1, TMC4, TMC5, TMC7, TMCO6, TMEM125, TMEM126B, TMEM14B, TMEM191C, TMEM40, TMEM45B, TMEM52B, TMEM79, TMOD3, TMPRSS11D, TMPRSS2, TMPRSS3, TMPRSS4, TMSB10, TNFAIP2, TNFRSF25, TNFSF10, TNFSF9, TNK1, TNK2, TNNT2, TNRC18, TNS4, TNXB, TOB1, TOM1L2, TOMM34, TOMM7, TP53I11, TP53I13, TP53I3, TP63, TPMT, TPPP, TPRG1, TPRG1L, TPRKB, TPX2, TRABD, TRAF3IP3, TRAF4, TRAFD1, TRAPPC10, TRAPPC3, TREM2, TRERF1, TRIM16, TRIM25, TRIM26, TRIM29, TRIM31, TRIM4, TRIM58, TRIM7, TRIP10, TRMT112, TRNP1, TROAP, TRPM4, TRPV1, TSG101, TSPAN1, TSPAN10, TSPO, TTBK2, TTC9, TTF2, TTYH1, TUBA4A, TUBG1, TXN, TXNDC17, TXNIP, UBASH3B, UBE2C, UBE2D2, UBE2H, UBE2R2, UBE2S, UBE3C, UBXN11, UHMK1, ULK1, UNC119, UNC13D, UNC5B, UPF3A, UPK2, UPK3B, UQCC2, UQCR11, UQCRB, UQCRC2, UQCRH, URGCP, USF2, USH1G, UXT, VAMP5, VANGL2, VAPA, VASP, VAV2, VDAC2, VGLL1, VILL, VPS13D, VPS16, VPS25, VPS28, VPS37B, VPS37C, VPS4B, VRK1, VSTM2L, VTCN1, VWF, WASF2, WBP2, WDR27, WDR47, WDR73, WFDC3, WNT10A, WNT7A, WNT7B, WNT9A, WWC1, XK, YAP1, YARS2, YBX1, YBX2, YES1, YOD1, YPEL3, YTHDC1, YWHAE, YWHAQ, YWHAZ, ZBED2, ZBTB48, ZBTB49, ZBTB7A, ZBTB7B, ZBTB7C, ZDHHC11, ZDHHC3, ZFAND6, ZFP36, ZNF165, ZNF185, ZNF318, ZNF326, ZNF331, ZNF385A, ZNF431, ZNF488, ZNF503, ZNF544, ZNF592, ZNF600, ZNF664, ZNF692, ZNF706, ZNF750, ZNF83, ZNFX1, ZNG1E, ZNRF2, ZP3, ZWILCH, ZWINT

Column: pnas.2415308122.sd02.xlsx-T4_Higher_in_siKLF5_2142_gene-GeneName
Genes (2055): ABCA2, ABCA3, ABCB10, ABCC4, ABCC9, ABCE1, ABHD12, ABHD5, ABI2, ABITRAM, ABL2, ABR, ACAA2, ACO1, ACOX3, ACP2, ACP7, ACSL1, ACSL4, ACTA1, ACTA2, ACTG1, ACTG2, ACTN1, ACVR1, ACVR2B, ADAM12, ADAM17, ADAM19, ADAM23, ADAM9, ADAMTS1, ADAMTS15, ADAMTS5, ADAMTS6, ADAMTS8, ADAMTS9, ADAR, ADCY1, ADCY3, ADD2, ADD3, ADGRA2, ADGRA3, ADGRB2, ADGRE5, ADGRG3, ADGRL1, ADGRL2, ADM, ADM2, ADORA1, ADPGK, ADRA1D, ADRA2A, AGAP2, AGFG1, AGT, AGTRAP, AHCYL1, AIFM2, AK5, AKAP12, AKIRIN1, AKNA, ALDH18A1, ALDH6A1, ALG3, ALG8, ALG9, ALOX5AP, ALX4, AMD1, AMFR, AMPD2, AMPH, ANGPT1, ANGPTL4, ANKEF1, ANKRD28, ANKRD52, ANKRD6, ANO10, ANO6, ANOS1, ANTXR1, ANTXR2, ANXA5, ANXA6, AOX1, AP1M1, AP1S2, AP2A2, AP3B2, AP3D1, APBA1, APBB1, APC2, APLP1, APLP2, APMAP, APOE, APP, AR, AREL1, ARF4, ARG2, ARHGAP18, ARHGAP31, ARHGAP5, ARHGEF6, ARID1B, ARID5B, ARL10, ARL5B, ARMC9, ARMCX3, ARMCX5, ARMCX6, ARNT2, ARRB1, ARSB, ARSD, ARSG, ARSI, ARSJ, ARSK, ASAP1, ASIC1, ASMTL, ASNSD1, ASPH, ASPHD1, ASPNAT, ATF6, ATG7, ATM, ATOH8, ATP10D, ATP11A, ATP11C, ATP13A2, ATP13A3, ATP1B1, ATP2A3, ATP2B1, ATP2C1, ATP6AP1, ATP6V1B2, ATP8A2, ATP8B2, ATP9A, ATRIP, ATXN10, AVL9, AZI2, B3GALNT1, B3GALT6, B3GAT1, B3GAT3, B3GLCT, B3GNT5, B3GNT9, B4GALNT1, B4GALNT4, B4GALT1, B4GALT2, B4GALT3, B4GALT5, B4GALT6, B4GALT7, B4GAT1, BAALC, BABAM2, BACE1, BACE2, BACH2, BARX1, BASP1, BATF3, BAZ1A, BBX, BCAP31, BCAR1, BCAR3, BCAT1, BCAT2, BCOR, BCORL1, BDNF, BEND6, BICC1, BICD1, BID, BLOC1S6, BMP2K, BMP8B, BMPER, BMPR2, BNC2, BNIP3L, BPGM, BPIFA1, BPNT2, BRPF3, BRSK2, BSN, BTD, BTN2A1, BTN3A1, BZW2, C10orf90, C11orf24, C14orf132, C1GALT1C1, C1QL4, C1QTNF1, C1QTNF6, C1R, C1S, C5orf15, C6orf120, C6orf89, C8orf33, CA11, CA12, CA2, CA5B, CABLES1, CACHD1, CACNA1G, CACNA1H, CACNA1I, CADPS2, CALD1, CALHM5, CALR, CALU, CAMK2N2, CAMKV, CANT1, CANX, CAP2, CAPN2, CASP14, CAT, CBARP, CBL, CBS, CBX6, CCDC102A, CCDC149, CCDC40, CCDC50, CCDC71L, CCDC92, CCDC92B, CCL20, CCN1, CCN2, CCNE2, CCNG1, CCNJ, CCNJL, CCNY, CD274, CD276, CD320, CD38, CD44, CD47, CD59, CD81, CD83, CD99, CD99L2, CDC42EP3, CDC50A, CDC50B, CDCP1, CDH11, CDH2, CDH3, CDH6, CDK17, CDK20, CDK8, CDKN1B, CDS2, CEBPB, CEBPD, CELSR3, CEMIP, CEMIP2, CENPV, CEP170, CERK, CERS2, CFAP20, CFL2, CHD3, CHD5, CHDH, CHGB, CHI3L1, CHMP6, CHPF, CHPF2, CHPT1, CHRM4, CHRNB2, CHST10, CHST12, CHST14, CHST2, CHST7, CHSY1, CIITA, CILP2, CITED2, CKAP4, CLCC1, CLCN4, CLDN1, CLDN11, CLIP2, CLMP, CLSTN1, CLSTN2, CLTC, CMTM3, CMTM8, CNDP2, CNIH3, CNN2, CNN3, CNRIP1, CNST, CNTNAP1, CNTNAP3, COCH, COG6, COL12A1, COL13A1, COL15A1, COL18A1, COL1A1, COL22A1, COL27A1, COL4A1, COL4A2, COL4A5, COL5A1, COL5A3, COL6A2, COL8A1, COL8A2, COL9A2, COLGALT1, COLGALT2, COPA, COPB1, COPG1, CORO2B, CP, CPA4, CPD, CPE, CPQ, CPS1, CPT1C, CRADD, CREB3, CREB3L1, CREB3L2, CREBL2, CREG1, CRELD2, CREM, CRIM1, CRISPLD1, CRISPLD2, CRTAP, CRTC3, CRY1, CSF1, CSGALNACT1, CSGALNACT2, CSRP1, CTHRC1, CTNNB1, CTSB, CTSF, CTSL, CTSO, CTSZ, CTXN1, CUL4B, CUL7, CUTA, CWH43, CXADR, CXCL1, CXCL11, CXCL12, CXCL2, CXCL3, CXCL5, CXCL6, CXCL8, CYB561, CYB561A3, CYFIP1, CYGB, CYLD, CYP19A1, CYP1A1, CYP1B1, CYP24A1, CYP27B1, CYP2U1, CYP4V2, CYP4X1, CYTH4, DAB2, DAD1, DAP, DAPK3, DAW1, DBN1, DBNDD1, DCAF4, DCAF5, DCBLD1, DCBLD2, DCLK1, DCP2, DDAH1, DDO, DDX24, DEGS1, DENND11, DENND2A, DENND5A, DENND5B, DEPP1, DERL2, DGCR2, DHCR24, DHCR7, DHDDS, DHRS3, DHRS7, DHRSX, DHX32, DICER1, DIO2, DIP2C, DIPK1A, DIRAS1, DIS3, DISP2, DKK3, DLG4, DMBT1, DMD, DMXL2, DNAAF9, DNAH5, DNAJB11, DNAJB6, DNAJB9, DNAJC1, DNAJC10, DNAJC18, DNAJC22, DNAJC25, DNAJC3, DNALI1, DNER, DNM1, DNMT3A, DOCK4, DOK1, DPY19L1, DPY19L4, DPYD, DPYSL5, DRAM1, DRAXIN, DRD2, DSE, DSEL, DTWD1, DTX1, DUSP10, DUSP16, DUSP2, DYNLL2, DYSF, DZIP1, DZIP1L, E2F3, EBF1, EBF2, ECE1, EDEM1, EDEM2, EDEM3, EDNRA, EEF1A2, EFEMP1, EFNA5, EFNB2, EFS, EGFR, EGR1, EGR4, EIF2AK3, EIF2AK4, EIF4EBP2, EIF5A2, ELL2, ELOVL6, ELP2, EMB, EMC1, EMC10, EMILIN2, EMILIN3, EMP2, EMP3, ENDOD1, ENG, ENOX1, ENTPD3, ENTPD6, ENTPD7, ENTREP3, EOGT, EPB41, EPDR1, EPGN, EPHB2, EPHX4, EPRS1, ERCC2, EREG, ERFE, ERG, ERG28, ERGIC1, ERGIC2, ERICH5, ERLEC1, ERLIN1, ERLIN2, ERN1, ERO1A, ERO1B, ERRFI1, ERVMER34-1, ESYT1, ETNK1, ETNK2, ETS1, ETV6, EVA1A, EVC, EXD2, EXOC5, EXT1, EXT2, EXTL2, F2R, F2RL1, F2RL3, F8A1, FADS1, FADS2, FAH, FAM114A1, FAM13A, FAM167A, FAM171A1, FAM171A2, FAM174B, FAM20C, FAM216A, FAM222B, FAM234A, FAM234B, FAM3C, FAM43A, FAM89A, FAM8A1, FARP1, FAXC, FBLL1, FBN1, FBN2, FBXL7, FBXO10, FBXO21, FBXO32, FBXW5, FCHSD2, FECH, FERMT2, FEZ1, FGF2, FGF5, FGFR1, FGFR4, FGFRL1, FGG, FGGY, FHL1, FHL3, FHOD3, FIBCD1, FKBP11, FKBP14, FKBP7, FKRP, FKTN, FLNA, FLOT1, FMNL1, FMNL3, FMO5, FN1, FNBP1L, FNDC3A, FNDC3B, FOCAD, FOXA2, FOXC1, FOXD1, FOXL1, FOXL2, FOXL2NB, FOXN3, FOXO1, FOXO3B, FOXP4, FOXRED2, FRMD4A, FRMD6, FSD1, FSTL1, FTL, FUCA1, FUCA2, FURIN, FUT4, FUT8, FXYD5, FYCO1, FYN, FZD2, FZD4, FZD8, FZD9, G0S2, G3BP2, G6PC3, GABBR2, GABRB3, GALC, GALK1, GALNT1, GALNT10, GALNT13, GALNT14, GALNT18, GALNT2, GALNT7, GALNT9, GAMT, GAPDH, GAREM2, GARS1, GAS1, GAS6, GBA1, GBP1, GBP4, GCNT4, GDAP2, GDF15, GEM, GFPT2, GGT5, GINM1, GIPC3, GJA1, GJB2, GJC1, GK, GLDN, GLIPR1, GLIPR2, GLIS1, GLIS3, GLMP, GLO1, GLT8D2, GLUD2, GNA12, GNA13, GNG4, GNPTAB, GNS, GOLIM4, GOLM1, GOSR2, GPAM, GPAT4, GPC3, GPC4, GPC6, GPM6B, GPR107, GPR137C, GPR141, GPR157, GPR176, GPR180, GPR27, GPR3, GPR37, GPRASP2, GPRIN1, GPSM1, GPSM3, GPT2, GPX7, GPX8, GRAMD1B, GRB10, GREM1, GRINA, GSTM3, GSTO1, GUCY1A2, GULP1, GXYLT1, GXYLT2, GYG1, GYG2, GZF1, H6PD, HACD1, HACD3, HADH, HAS2, HBP1, HDGFL3, HDLBP, HEG1, HEPHL1, HERPUD1, HES4, HES7, HEXB, HEY1, HGH1, HGSNAT, HHIPL1, HIP1, HIPK2, HIVEP3, HLA-B, HLA-DPB1, HLA-DRA, HLX, HMGA2, HMGB3, HMOX1, HOXA11, HOXB13, HP, HPCAL1, HPCAL4, HPN, HPS3, HS1BP3, HS2ST1, HS3ST3B1, HS6ST2, HSD11B1, HSD17B2, HSD17B4, HSP90AB1, HSP90B1, HSPA13, HSPA5, HSPA8, HSPG2, HTATIP2, HTR3A, HTR6, HTR7, HTRA1, HYAL2, HYCC1, HYOU1, ICAM1, ICMT, ID3, IDH2, IER3, IFI44L, IFIT5, IFITM2, IFITM3, IFNAR1, IFNGR1, IFNGR2, IFT122, IFT52, IGF1R, IGF2, IGF2BP2, IGF2R, IGFBP4, IGFBP5, IGFBP7, IKBIP, IL11, IL12RB2, IL13RA1, IL15RA, IL17RD, IL18R1, IL1B, IL1R1, IL24, IL27RA, IL32, IL33, IL33R, IL6, IL6ST, IL7R, INHBA, INPPL1, INTS1, IPMK, IQGAP1, IQSEC1, IRAK3, IRS2, ISM2, ITFG1, ITGA1, ITGA2, ITGA4, ITGA5, ITGAV, ITGB1, ITGB3, ITGB5, ITGB6, ITPKB, ITPR1, ITPRIP, ITPRIPL2, IVNS1ABP, JAG1, JAK1, JAKMIP3, JAM3, JAZF1, JPH2, JPT2, KAT2B, KATNAL1, KCNC3, KCNF1, KCNG2, KCNG3, KCNJ12, KCNJ15, KCNJ8, KCNK12, KCNK13, KCNK15, KCNK3, KCNMA1, KCTD17, KCTD2, KCTD20, KDELR1, KDELR2, KDELR3, KDM2B, KDM6A, KHSRP, KIAA0319L, KIAA1549, KIAA1549L, KIDINS220, KIF1B, KIF26A, KIF3B, KIF5A, KIF5C, KIFC3, KIRREL1, KIT, KLF15, KLF6, KLHL15, KLHL24, KLHL42, KLHL5, KMT2A, KRCC1, KRT34, KRT75, KRT81, KRT86, KRTAP2-3, KSR1, KYAT3, KYNU, L3HYPDH, LACTB, LAMA1, LAMA4, LAMB1, LAMC3, LAMP2, LAMP3, LAPTM4B, LARGE1, LATS2, LBR, LCP1, LEMD2, LEPROT, LGMN, LGR4, LIF, LIFR, LIMCH1, LIMD2, LIMS1, LIN28B, LIPA, LIX1L, LMAN1, LMAN2L, LMBR1L, LMF2, LNPEP, LNPK, LNX2, LONP1, LONRF1, LOX, LOXL2, LPAR1, LPCAT1, LPIN1, LPP, LPXN, LRFN1, LRFN3, LRIG1, LRP10, LRP3, LRP4, LRP5, LRP6, LRRC3, LRRC41, LRRK1, LRRN2, LTBP1, LTBP2, LTBP3, LTBR, LUZP1, LYPD1, LYRM1, M6PR, MAGED1, MAGED2, MAGEH1, MAGT1, MALL, MAML3, MAMLD1, MAN1B1, MAN2A1, MANEAL, MAP1B, MAP1LC3B, MAP1S, MAP2, MAP3K1, MAP3K10, MAP3K12, MAP3K3, MAP3K4, MAP7D3, MAPK4, MAPK7, MAPK8IP2, MAPKAPK2, MARCKS, MARVELD1, MASTL, MBD4, MBOAT7, MBTPS1, MBTPS2, MCAM, MCCC1, MCF2L2, MCFD2, MCL1, MCM4, MCM6, MCTP1, MDK, MEGF8, MEGF9, MEIS3, MESD, MEST, METTL9, MEX3A, MEX3D, MFAP2, MFAP3, MFF, MFGE8, MFSD1, MFSD12, MGAT1, MGAT4B, MGAT5, MGAT5B, MIA3, MICAL2, MICB, MID2, MIER2, MIMS2, MLEC, MLH1, MLLT11, MMD, MME, MMP1, MMP10, MMP11, MMP13, MMP14, MMP15, MMP17, MMP2, MMP24, MMP3, MMP9, MOB4, MOV10, MPDZ, MPG, MPHOSPH10, MPST, MRAS, MRC2, MRGPRX3, MSH2, MSL1, MSN, MSRB1, MSRB2, MSRB3, MT1E, MT1M, MT2A, MTARC1, MTDH, MTMR2, MTMR4, MXD4, MYADM, MYBL2, MYH10, MYH9, MYL12A, MYL9, MYLK, MYPN, MYRF, N4BP2, NAAA, NABP1, NAGLU, NAMPT, NAP1L5, NBPF9, NCK2, NCKAP5L, NCOR2, NCSTN, NDST1, NECTIN3, NEDD4, NEDD9, NEFH, NEK6, NEK9, NEO1, NES, NETO2, NEXN, NF2, NFATC1, NFE2L3, NFIL3, NFKBIA, NFKBIE, NFKBIZ, NHSL2, NICOL1, NINJ1, NINL, NIPA1, NIPA2, NIPSNAP3A, NKAIN1, NLGN2, NLN, NMD3, NME7, NNMT, NOL4L, NOMO1, NOMO3, NOTCH2, NOVA1, NOVA2, NPBWR1, NPC1, NPDC1, NPR2, NPR3, NPTX2, NPTXR, NPW, NQO1, NR2F1, NRCAM, NRGN, NRN1, NRP1, NRROS, NRSN2, NSG1, NT5DC2, NT5E, NTN1, NTN4, NTNG1, NUCB2, NUDT10, NUDT16L1, NUP210, NUS1, NXPE3, NXPH2, OAF, OBSL1, ODC1, OGFOD3, OGFRL1, OLFM1, OLFM2, ONECUT2, OPN3, OPRD1, ORAI1, ORAI2, ORC1, OSBP, OSBPL9, OSMR, OSTC, OSTM1, OTULINL, OXCT1, P2RX4, P2RX5, P3H1, P3H3, P3H4, P4HA1, P4HA2, P4HA3, P4HB, PACC1, PACS1, PACSIN2, PALD1, PALLD, PALM2AKAP2, PAM, PANK1, PANX1, PANX2, PAPLN, PAPPA, PARD3, PARP1, PARP14, PARP4, PARP8, PARVA, PARVB, PBLD, PBX1, PBX3, PBXIP1, PCBP4, PCDH18, PCDH7, PCDHA11, PCDHB2, PCDHB5, PCGF2, PCNX1, PCNX3, PCNX4, PCOLCE2, PCSK1, PCYOX1, PCYOX1L, PDCD1LG2, PDE10A, PDE3A, PDE4A, PDE4B, PDE4D, PDE7A, PDE8A, PDGFB, PDGFC, PDGFRA, PDGFRB, PDGFRL, PDIA3, PDIA4, PDIA5, PDIA6, PDK4, PDLIM3, PDLIM7, PDP1, PDZD4, PDZRN3, PEA15, PES1, PEX12, PF4, PF4V1, PFKFB3, PFKFB4, PGAP6, PGBD5, PGF, PGGHG, PGLS, PGM1, PGM2L1, PGM3, PGRMC1, PGRMC2, PHC2, PHF10, PHF20L1, PHF21A, PHGDH, PHLDA2, PHTF1, PHTF2, PHYH, PI4K2B, PI4KA, PID1, PIEZO1, PIGG, PIGH, PIGS, PIK3CD, PIP4K2B, PIP4P2, PITPNM2, PJA2, PKD2, PKDCC, PKIA, PKIG, PKN1, PLA2G15, PLA2G4A, PLAGL2, PLAU, PLAUR, PLCG1, PLEK2, PLEKHG2, PLEKHG4B, PLEKHO1, PLOD1, PLOD2, PLOD3, PLP2, PLPP2, PLPP3, PLPP4, PLPP5, PLPPR2, PLTP, PLXDC2, PLXND1, PMEPA1, PML, PMP22, PNPLA3, PNRC1, PNRC2, PODXL2, POFUT1, POFUT2, POGLUT2, POGLUT3, POLD2, POLR3A, POMGNT2, POMK, POMT1, POMT2, PON2, POPDC1, POPDC3, POU2F2, POU6F1, PPFIA3, PPFIA4, PPFIBP1, PPM1E, PPM1M, PPP1R3B, PPP2R1B, PRAME, PRCP, PRDX4, PREP, PREX1, PRKACB, PRKAR1A, PRKAR1B, PRKCH, PRKD1, PRKD3, PRNP, PRPF19, PRR16, PRR5L, PRR7, PRRC1, PRRT3, PRSS23, PRUNE2, PSD3, PSKH1, PSMB8, PSMB9, PTBP2, PTDSS1, PTDSS2, PTGFR, PTGFRN, PTGS2, PTK7, PTPRA, PTPRF, PTPRJ, PTPRK, PTPRM, PTPRS, PTTG1IP, PTX3, PVR, PWWP2A, PXDN, PXK, PYCR1, PYGL, PYGO1, QPCT, QPCTL, QSOX2, RAB15, RAB27A, RAB3B, RAB3GAP1, RAB42, RAB8B, RAD51D, RAI14, RAP2A, RAPGEF1, RASA2, RASA3, RASD1, RASGRF2, RASL10B, RASL11A, RASSF3, RASSF8, RAVER2, RBM10, RBMS1, RBPJ, RBPMS2, RCAN1, RCBTB1, RCN1, RCN2, RECK, REEP5, RELB, REPS2, RERE, RET, RFC2, RFK, RFLNB, RFT1, RFTN1, RFX7, RGL1, RGS2, RGS4, RHBDD2, RHBDF2, RHOB, RHOBTB1, RHOH, RHOQ, RIMS2, RIMS4, RIN3, RMI2, RNASEH2C, RND1, RND3, RNF130, RNF145, RNF149, RNF20, RNF216, RO60, ROR2, RPIA, RPN1, RPN2, RPS6KC1, RRAGA, RRM2, RSAD1, RSPO4, RTL10, RTL5, RTL6, RTL8C, RTN2, RTN4, RTN4R, RTN4RL2, RUBCNL, RUNX2, RUSC2, S1PR2, S1PR3, SAA2, SACK1F, SACS, SALL2, SAMSN1, SARAF, SAT1, SATB2, SCAMP1, SCAMP4, SCAP, SCARB1, SCARB2, SCARF2, SCD5, SCFD2, SCG2, SCG5, SCMH1, SCN9A, SDC2, SDC3, SDF2L1, SDF4, SEC11A, SEC14L1, SEC22B, SEC22C, SEC23A, SEC23IP, SEC24A, SEC24D, SEC31A, SEC61A1, SEC62, SECISBP2L, SECTM1, SEL1L, SEL1L3, SELENON, SELENOP, SEMA4F, SEMA5B, SEMA6A, SEMA6B, SEMA7A, SEPTIN10, SEPTIN11, SEPTIN3, SEPTIN5, SEPTIN6, SEPTIN8, SERINC1, SERP1, SERPINA1, SERPINE1, SERPINE2, SERPINH1, SESN1, SESN3, SEZ6L2, SFRP1, SFXN1, SGCB, SGCE, SGMS1, SGSH, SGTB, SH2B3, SH3GL3, SH3KBP1, SH3PXD2B, SHC4, SHISA2, SHISA3, SHISA5, SHISAL1, SHOX2, SHROOM1, SIGMAR1, SIK2, SIL1, SIM2, SIPA1L1, SIPA1L2, SIRPA, SIRPB1, SIX1, SIX4, SKI, SLAIN2, SLC10A3, SLC10A4, SLC11A2, SLC12A7, SLC12A8, SLC13A5, SLC15A4, SLC16A2, SLC19A1, SLC19A2, SLC1A1, SLC1A3, SLC1A4, SLC1A6, SLC22A17, SLC22A4, SLC25A22, SLC25A29, SLC25A37, SLC26A2, SLC29A1, SLC29A4, SLC2A10, SLC2A13, SLC2A6, SLC2A9, SLC30A5, SLC30A7, SLC30A9, SLC31A1, SLC35B1, SLC35B2, SLC35D1, SLC35E1, SLC35F2, SLC35F3, SLC35F5, SLC35F6, SLC35G2, SLC36A4, SLC37A3, SLC38A10, SLC38A12, SLC38A2, SLC38A6, SLC38A7, SLC39A13, SLC39A14, SLC39A3, SLC39A6, SLC39A7, SLC41A1, SLC41A2, SLC43A1, SLC43A2, SLC43A3, SLC44A1, SLC45A3, SLC47A1, SLC49A4, SLC52A2, SLC5A6, SLC66A1, SLC66A2, SLC6A17, SLC6A8, SLC71A2, SLC7A1, SLC7A2, SLC7A8, SLC9A7, SLC9D1, SLCO2A1, SLFN5, SMARCD3, SMCO4, SMG5, SMIM19, SMO, SMOC1, SMOX, SMPD1, SMPDL3B, SMYD3, SNAI1, SNAP25, SNCA, SND1, SNX7, SOAT1, SOCS2, SOCS3, SOD2, SOX4, SP110, SP140, SPARC, SPART, SPATA20, SPATC1L, SPCS3, SPHK1, SPINT1, SPOCD1, SPOCK1, SPRED1, SPRY4, SPTBN4, SPX, SQSTM1, SRCIN1, SRD5A3, SRGN, SRPRA, SRPRB, SRPX, SRPX2, SSR1, SSR2, SSR3, SSR4, ST3GAL1, ST3GAL2, ST3GAL5, ST6GAL1, STAC2, STAG2, STAT5A, STC1, STC2, STEAP1, STEAP2, STEAP3, STK25, STK32A, STK38L, STMN1, STMN3, STRADB, STT3A, STT3B, STX2, STX5, STXBP5, STYX, SUCO, SULF2, SUN2, SUPT3H, SURF4, SUSD1, SUSD5, SVEP1, SYDE1, SYNGR2, SYNPO, SYT14, SYVN1, TAF1B, TAF3, TAF9, TANC2, TANK, TAPBP, TBC1D1, TBC1D16, TBC1D17, TBCCD1, TBCD, TBL1X, TBX2, TBX3, TCEAL8, TCIM, TCTN3, TDP1, TEAD2, TENM2, TENM4, TENT5A, TET1, TEX15, TEX261, TFDP2, TFPI, TGFB1, TGFB1I1, TGFB2, TGFB3, TGFBI, TGFBR1, TGFBR2, TGIF2, TGM2, TGOLN2, THBD, THBS1, THEMIS2, THNSL2, THOC5, THSD4, TIMP4, TIPE3, TIRAP, TLCD3A, TLCD3B, TLCD5, TLL1, TLN1, TLR4, TM2D2, TM2D3, TM9SF1, TM9SF2, TM9SF4, TMBIM6, TMCO1, TMED1, TMED5, TMED7, TMED8, TMEM106C, TMEM109, TMEM121, TMEM123, TMEM131, TMEM131L, TMEM132A, TMEM151A, TMEM156, TMEM158, TMEM175, TMEM179, TMEM179B, TMEM181, TMEM185A, TMEM185B, TMEM187, TMEM192, TMEM200A, TMEM201, TMEM214, TMEM222, TMEM237, TMEM245, TMEM248, TMEM25, TMEM26, TMEM260, TMEM263, TMEM38A, TMEM39A, TMEM39B, TMEM44, TMEM45A, TMEM62, TMEM65, TMEM67, TMEM87B, TMEM9, TMEM97, TMEM98, TMOD2, TMSB4X, TMT1B, TMTC1, TMTC3, TMUB1, TMX1, TMX3, TMX4, TNC, TNFAIP3, TNFRSF10B, TNFRSF10D, TNFRSF11B, TNFRSF14, TNFRSF18, TNFRSF1A, TNFRSF1B, TNFRSF21, TNIK, TNPO1, TNS2, TOP1, TOP2B, TOR1A, TOR1AIP1, TOR1B, TOX2, TP53BP1, TP53BP2, TPBGL, TPCN1, TPM1, TPM2, TPST1, TPST2, TRABD2A, TRAF1, TRAM1, TRAM2, TREM1, TRIB1, TRIB2, TRIB3, TRIM24, TRIM27, TRIM67, TRIM8, TRIM9, TRIO, TRPC1, TRPC4AP, TRPS1, TSHZ3, TSKU, TSLIG3A, TSPAN13, TSPAN15, TSPAN5, TSPAN6, TSPAN9, TTC13, TTC14, TTC3, TTC38, TTC7B, TTL, TTLL7, TTPA, TTYH3, TUB, TUBA1A, TUBA1B, TUBB, TUBB2A, TUBB2B, TUBB6, TUNAR, TUSC3, TUT4, TXNDC11, TXNDC15, TXNDC5, TXNRD1, TXNRD2, TYRO3, UAP1L1, UBE2J1, UBE2L6, UBE4A, UBE4B, UBFD1, UCHL1, UFL1, UGGT1, ULBP2, ULBP3, UNC13A, UNKL, USB1, USP13, USP22, USP36, USP48, USP53, USP9Y, UXS1, VASH1, VASH2, VASN, VCL, VEGFA, VEGFC, VGF, VIM, VLDLR, VMA21, VOPP1, VPS26C, VPS35L, VSIG1, VWA1, WASHC5, WDR1, WDR13, WDR81, WFS1, WIF1, WIPF1, WIPI1, WNK3, WNT10B, WNT11, WNT5B, WSCD1, WTIP, WWC2, WWTR1, XBP1, XPR1, XXYLT1, XYLT2, YEATS2, YIF1A, YIPF2, YIPF3, YIPF5, ZBED1, ZBTB38, ZC3H12A, ZC3H3, ZC4H2, ZCCHC14, ZCCHC2, ZCCHC24, ZDHHC24, ZEB1, ZEB2, ZFP36L1, ZFP41, ZFP90, ZFTA, ZHX3, ZIC2, ZKSCAN1, ZMAT4, ZMYM3, ZNF124, ZNF180, ZNF22, ZNF239, ZNF250, ZNF253, ZNF260, ZNF267, ZNF275, ZNF281, ZNF286A, ZNF287, ZNF319, ZNF324, ZNF329, ZNF358, ZNF41, ZNF425, ZNF469, ZNF473, ZNF512, ZNF512B, ZNF516, ZNF585B, ZNF614, ZNF644, ZNF688, ZNF697, ZNF70, ZNF704, ZNF710, ZNF738, ZNF74, ZNF829, ZNF853, ZNF880, ZNF91, ZNF93, ZSCAN30, ZSWIM5, ZXDB, ZZEF1
